Paper: PMC8242174
Source: Rummagene, which extracts columns of genes from supplementary tables. Genes are given as human symbols even where the study used another organism, and not in the table's order.

Column: Table_5.XLSX-T_3h_vs_T_0h-gene_name; Table_4.XLSX-T_3h_vs_T_0h-gene_name
Caption: Analysis of differentially expressed miRNAs between 0, 3, and 6 hpi  Click here for additional data file
Genes (169): MYOZ2 PLEKHA1 ITGA8 FABP3 NDST4 IRF6 FABP7 LARGE1 WIPF3 RASD2 ATF3 SERPINF1 CTNNAL1 IFNGR2 SLIT3 CES3 GUCY1A1 DRD4 LEF1 H3-3B SCRN1 CCL26 STOM MME UBASH3B SMYD1 FAM20B OGA GCAT CDO1 IGFBP3 LY86 CALCR PLXND1 HSD11B2 TUB SLA KIF2C AGT CKB GNPNAT1 MAP1LC3C LYZ NTNG1 CPNE2 WNT9A NCALD VAT1L SNX30 DEF6 TOX EXOC3L4 OSBPL5 KAT14 MTMR2 KDR ENPP2 CDH6 PLXNB1 PHYHD1 PTPRE CTSK ARHGEF37 GCH1 ALOX5AP PLA2R1 TNNC1 COL6A1 IL2RB PTHLH HELZ2 RAPGEF5 RGS4 SLC46A2 APOD IRF1 RGS1 SCN2B DYNLT1 TMEM120A ARRDC3 CDKN1A PLK1 MAPK11 SPSB1 RFC1 MSRB3 SLC1A2 STAR TNNI2 VAV3 KIF4A HAS2 CXCL8 VSTM5 RALGPS2 IRF8 SLCO2B1 OPHN1 MAMLD1 CELSR1 MYO1F CCN1 GPD1 FGF9 HOPX FKBP1B LCAT ASPM TNFAIP6 CAMK1G PLIN2 ALDOB MACROH2A2 LRRC17 CXCL14 ETV6 FBLIM1 KLF15 P4HA2 GRIP2 PDGFB PATJ MPP1 CD9 SDC4 CACNA2D3 DPP7 NDE1 ETV1 MMP13 FNTA GPR143 NELL2 HECW1 CORO2B SQLE TPX2 SLAIN1 FDFT1 IFT74 ASAH1 DCX TP53INP1 CDA ARVCF GALNT7 SERPINB1 POPDC3 SGPL1 TMEM86A MAP3K8 ABLIM3 NCAPH PREX1 CD74 PRKAB1 MCF2L SINHCAF DCLK3 SERPINH1 SNX8 BLNK CACHD1 ANXA2 HNRNPD MDFIC HBEGF LIMD1

Column: Table_5.XLSX-T_6h_vs_T_0h-gene_name; Table_4.XLSX-T_6h_vs_T_0h-gene_name
Caption: Analysis of differentially expressed miRNAs between 0, 3, and 6 hpi  Click here for additional data file
Genes (222): MPP1 TYRO3 TMEM120A ACSS2 SLC1A2 MAP3K8 ARVCF DPF3 PRELP GPD1 ALOX5AP FBLIM1 RASSF2 JMJD4 STOM MMD PTPRE MYO1B DCX LMX1B IRF6 TNFAIP6 IGFBP3 C1GALT1 CCL26 PLXND1 ASAH1 ARHGEF37 PLXNB1 CRAT SCRN1 PTPN1 GATA2 HOPX SCGN GCAT NUCB2 SPSB1 ANXA2 CPNE2 ATF3 IPO8 VAV3 HAS2 PALD1 MSRB3 SVOPL PPP1CC RALGPS2 BCL6 TSC22D3 SERPINH1 MPC1 CAMK1G TOX SYNGR3 ITGA8 STAR ZSWIM7 SMAD3 ARG2 GUCY1A1 ITPR3 ZBTB16 PRKAA1 SNX10 ELOVL6 RIC8A ANK3 AP2A2 EXOC3L4 TLR3 KDELR3 CADM3 SLC46A2 DMXL2 LAMB1 MCC DYNLT1 CXCL8 FAM20B KLF15 MDGA1 GLDC P2RX4 SDHAF4 PREX1 CD74 PDE9A DPP7 PIK3CA UGP2 LRRC1 WIPF3 SERPINB1 FAM78A PLCD1 IRF8 LMBRD1 SLC12A4 ETV1 MDFIC MCF2L XDH RFC1 LARGE1 MTDH RGS1 BET1L PEX13 TPPP OSBPL5 LCP2 MGLL TNNI2 ARHGDIB FNTA IFNGR2 TEX2 GCH1 LFNG GSTO1 CALCR LY86 PLEKHA8 SLCO2B1 LYZ EMP1 PLA2R1 SMS H3-3B SERPINF1 DNAJA1 RASD2 PLPP1 CLCN3 VAT1L DRD4 CACNA2D3 DYNLL2 MYOZ2 LIMD1 IFT74 CTSK MTMR2 PKDCC PPP1R16B LEF1 RALGPS1 ADAMTSL2 ADGRG1 KDR PLIN2 SLAIN1 GALNT7 HELZ2 PAMR1 PTHLH PDE4B ENPEP EGLN3 ZBTB10 TTC19 KIFBP TMEM51 CISH RASSF5 SCD ETV6 IGF1R MOXD1 MSMO1 NR5A2 SNX30 P4HA2 UNC5D HECTD3 SMOX CEMIP2 YME1L1 SLC27A1 LDHA FABP3 OSBPL6 KCNT2 MME TNNC1 TMEM240 TFPI2 ATP6V1B2 CTNNAL1 M6PR ADCY8 COL6A1 SGPL1 IL2RB CORO2B SDC4 OPHN1 UBASH3B SNX8 PACSIN3 TGFBR2 GRTP1 MAP1LC3C SEC61A1 SLIT3 CDKN1A DEF6 CNTN1 PALS1 PANK1 MOCOS DHX58 MDK SLA ASAP3 DHRS3 GRIA4 BAK1 WNT9A ATP6V1C2

Column: Table_5.XLSX-T_6h_vs_T_3h-gene_name; Table_4.XLSX-T_6h_vs_T_3h-gene_name
Caption: Analysis of differentially expressed miRNAs between 0, 3, and 6 hpi  Click here for additional data file
Genes (22): SLC46A2 MYOZ2 SH3GL3 GUCY1A1 PLK1 KIF2C STOM UGP2 PASK HSD11B2 LCAT KIF4A COL6A1 TLR3 OGA CISH PKDCC IRF1 VSTM5 VAT1L TPH2 PANK1
